Paper: PMC10565876 (part 13 of 21)
Gene lists read by software from the paper's tables and supplementary files (Rummagene). Names were converted to human gene symbols, whatever the organism studied; row order is not kept.

Column: mmc5.xlsx-RFWD2-Prey
Caption: Supplemental Table S5
Genes (1572): AAK1, AARS1, AASDH, ABCF1, ABCF2, ABCF3, ABHD14B, ABLIM1, ACACA, ACACB, ACIN1, ACOT1, ACTA1, ACTN1, ACTN4, ACTR2, ADAR, ADD3, ADNP, ADSL, AFG2A, AFG3L2, AFTPH, AGFG1, AGGF1, AGPS, AHCTF1, AHCYL1, AHDC1, AHNAK, AHNAK2, AHSA1, AIMP2, AIP, AKAP12, ALDH18A1, ALDH1B1, ALMS1, ALYREF, ANAPC1, ANAPC4, ANKHD1, ANKRD17, ANKRD24, ANKRD28, ANKRD40, ANKS1A, ANLN, ANP32E, ANXA1, ANXA2, AP3B1, AP3D1, APBB1, APBB2, API5, ARAF, ARCN1, ARF3, ARFGAP1, ARFGAP2, ARFGAP3, ARFGEF3, ARG1, ARGLU1, ARHGAP1, ARHGAP21, ARHGAP29, ARHGAP35, ARHGEF10, ARHGEF2, ARHGEF40, ARID1A, ARID1B, ARL6IP4, ARL6IP5, ARNT, ARPC4-TTLL3, ARPIN, ASAP1, ASCC3, ASNS, ASPSCR1, ATF3, ATG2B, ATG3, ATN1, ATP1A1, ATP2A2, ATP5F1A, ATP6V1A, ATXN2, ATXN2L, BAG2, BAG3, BAZ1A, BAZ1B, BBX, BCAS3, BCCIP, BCL2L2, BCL9, BCL9L, BCLAF1, BICD2, BIRC6, BLM, BMS1, BOD1L1, BOLA2, BPTF, BRAP, BRCA1, BRCA2, BRD4, BRINP1, BRIP1, BSN, BTAF1, BTF3, BUB1B, C1orf35, C2CD4C, CACTIN, CACUL1, CACYBP, CAD, CALD1, CALM2, CAMK2G, CAMK4, CAMSAP1, CAMSAP2, CAND1, CAP1, CAPN1, CAPN15, CAPZA1, CAPZB, CAST, CBL, CBX3, CCAR2, CCDC174, CCDC25, CCDC43, CCDC50, CCDC6, CCDC85C, CCDC88A, CCN1, CCNB1, CCNK, CCNT1, CCT2, CCT3, CCT4, CCT5, CCT6A, CCT8, CD2AP, CDA, CDC16, CDC23, CDC27, CDC37, CDC5L, CDCA5, CDK1, CDK11B, CDK12, CDK2, CDK4, CDK6, CDK7, CDR2L, CDV3, CEMIP2, CENPF, CEP131, CEP170, CEP192, CEP290, CEP43, CEP44, CEP72, CEP78, CEP97, CFDP1, CFL1, CHAMP1, CHD4, CHD6, CHD7, CHD8, CHERP, CHML, CHMP2B, CHMP4B, CHMP5, CHMP7, CHORDC1, CHTF18, CIAPIN1, CIC, CIP2A, CIT, CKAP5, CLASP1, CLASRP, CLIC1, CLINT1, CLMN, CLTC, CLTCL1, CLUH, CMTR1, CNN2, CNN3, CNOT1, CNOT12, COIL, COL12A1, COL20A1, COMMD8, COP1, COPA, COPB1, COPB2, COPG1, COPG2, COPZ1, CORO1B, CORO1C, CPNE3, CPNE7, CPSF2, CPSF3, CPSF6, CPSF7, CRK, CRKL, CRNKL1, CRYBG3, CSDE1, CSE1L, CSRP1, CSRP2, CSTB, CSTF2, CSTF2T, CTNNA1, CTPS1, CTSB, CTTN, CUEDC2, CUL4A, CUX1, CWC15, CWC22, CWC27, CWF19L1, CWF19L2, CYFIP1, CYLD, DARS1, DAXX, DBN1, DBNL, DCAF1, DCAF13, DCD, DCP1A, DCP1B, DCTN1, DCTN2, DCTN4, DDHD1, DDX1, DDX10, DDX17, DDX18, DDX19A, DDX20, DDX21, DDX39A, DDX39B, DDX3X, DDX42, DDX47, DDX5, DDX6, DFFA, DHRS2, DHX15, DHX16, DHX29, DHX36, DHX38, DHX8, DHX9, DIAPH3, DICER1, DIDO1, DIS3, DLG5, DLGAP5, DMD, DNAAF2, DNAJA1, DNAJB1, DNAJC13, DNAJC7, DNAJC8, DNM1L, DNMBP, DNTTIP2, DOCK7, DOK1, DPYSL2, DPYSL3, DPYSL4, DRG2, DSC1, DSG1, DSP, DST, DSTN, DTX3L, DUS2, DUSP3, DUT, DVL1, DVL2, DVL3, DYNC1H1, DYNC1I2, DYNC1LI1, DYNC1LI2, DYNLL1, E2F6, ECD, ECPAS, EDC4, EEF1A1, EEF1A2, EEF1D, EEF1G, EEF2, EFHD2, EFTUD2, EHBP1, EHBP1L1, EHD1, EHD4, EIF2A, EIF2AK4, EIF2B2, EIF2B3, EIF2B4, EIF2S1, EIF3A, EIF3B, EIF3C, EIF3D, EIF3F, EIF3G, EIF4A1, EIF4A3, EIF4B, EIF4ENIF1, EIF4G2, EIF4G3, EIF4H, EIF5, EIF5A, EIF5B, ELAC2, ELF2, ELOA, ELOC, ELP2, ELP4, ELP6, EMD, EMSY, ENAH, ENO1, ENTR1, EP400, EPB41, EPG5, EPHA2, EPPK1, EPRS1, EPS15, EPS15L1, EPS8L2, ERBIN, ERC1, ERC2, ERCC4, ERCC6L, ERH, ESF1, ESYT1, ETF1, ETS1, ETV4, ETV5, EXOC4, EXOC5, EXOSC10, EXOSC9, EYA3, EZR, FAM107B, FAM111B, FAM114A1, FAM114A2, FAM120A, FAM120B, FAM135A, FAM193A, FAM50A, FAM91A1, FARSA, FARSB, FASN, FASTKD2, FASTKD3, FAU, FBL, FBXL16, FBXO30, FEN1, FERMT2, FHL1, FHOD1, FIP1L1, FKBP4, FLII, FLNA, FLNB, FLNC, FMNL1, FN3KRP, FNBP4, FOSL1, FOXK1, FOXM1, FRG1, FRYL, FSCN1, FSIP2, FUBP1, FUBP3, FUS, FXR1, G3BP1, G6PD, GABPA, GAK, GANAB, GAPDH, GAPVD1, GART, GATAD2B, GBF1, GCC2, GCHFR, GCN1, GEMIN4, GEMIN5, GGA1, GGA3, GIGYF1, GIGYF2, GIPC1, GLI2, GLMN, GLOD4, GLRX, GLS, GMPS, GNB2, GNL2, GOLGA2, GPATCH1, GPATCH11, GPATCH8, GPKOW, GPN1, GSDME, GSE1, GSPT1, GSR, GTF2A1, GTF2E1, GTF2E2, GTF2F2, GTF3C1, GTF3C4, GTF3C5, GYG1, H1-0, H1-10, H1-2, H1-4, H2AC18, H2BC18, H3-4, H4C1, HADHB, HAT1, HAUS6, HBS1L, HCFC1, HDAC1, HDAC2, HDGF, HDGFL2, HDLBP, HEATR5A, HELZ, HEXIM1, HGS, HINT1, HIVEP1, HLCS, HLTF, HMGA1, HMGB1, HMMR, HNRNPA0, HNRNPA1, HNRNPA2B1, HNRNPA3, HNRNPCL1, HNRNPD, HNRNPDL, HNRNPF, HNRNPH3, HNRNPK, HNRNPL, HNRNPM, HNRNPR, HNRNPU, HNRNPUL1, HP1BP3, HS1BP3, HSF1, HSP90AA1, HSP90AB1, HSPA1A, HSPA4, HSPA5, HSPA6, HSPA8, HSPB1, HSPD1, HSPH1, HTATSF1, HUWE1, IARS1, IARS2, IBTK, IDH1, IFFO2, IFI16, IFIT1B, IFIT5, IFT74, IGBP1, IGF2BP2, IK, IL18, ILF3, ILK, ILKAP, INF2, INPP5F, INTS12, INTS13, INTS4, INTS9, IPMK, IPO11, IPO7, IPO8, IPO9, IQGAP1, IRAK1, IRF2BPL, IRS1, IST1, ISY1, ITPRID2, ITSN2, JMJD1C, JPT1, JUN, JUNB, JUND, JUP, KANK2, KATNAL1, KDM3A, KDM3B, KEAP1, KHSRP, KIAA1143, KIAA1217, KIAA1671, KIDINS220, KIF11, KIF13B, KIF15, KIF18A, KIF20A, KIF20B, KIF22, KIF23, KIF2A, KIF2C, KIF4A, KIF5B, KIN, KLC1, KLC2, KLHL3, KMT2A, KMT2D, KNL1, KNSTRN, KNTC1, KPLCE, KPNA1, KPNA2, KPNA3, KPNA4, KPNB1, KPRP, KRI1, KRT18, KTN1, LANCL2, LARP1, LARP4, LARS1, LAS1L, LASP1, LBR, LCP1, LDHA, LDHB, LENG8, LGALS1, LIG1, LIG3, LIMA1, LIMCH1, LIMD1, LIN54, LLGL1, LMNA, LPIN1, LPIN2, LPIN3, LPP, LRRC40, LRRC59, LRRC7, LRRIQ1, LRTM3, LSG1, LSM14B, LTN1, LUC7L2, LUC7L3, LUZP1, LYPLA2, LZIC, LZTS2, MACF1, MACROH2A1, MAD1L1, MADD, MAGEA4, MAGED2, MAGI2, MAGI3, MAP1A, MAP1B, MAP2K3, MAP3K20, MAP4, MAP4K4, MAP4K5, MAP7D1, MAP7D3, MAPRE1, MAPRE2, MAPT, MASTL, MATR3, MB21D2, MCCC1, MCCC2, MCM3, MCM3AP, MCM4, MCM5, MCM6, MCM7, MDC1, MED1, MEF2D, MEPCE, METTL14, METTL3, MFAP1, MGA, MIA2, MICAL3, MICALL1, MIDEAS, MISP, MKI67, MLH1, MLLT11, MMS19, MNAT1, MOCS2, MOV10L1, MPDZ, MPRIP, MRE11, MRTFB, MSH2, MSH6, MSN, MSRB3, MSTO1, MTA2, MTCH1, MTHFD1, MTHFD1L, MTMR6, MTR, MTUS1, MUC16, MVP, MYCBP2, MYH14, MYH9, MYO18A, MYO1A, MYO1B, MYO1C, MYO5C, MYO6, MYO9A, MYO9B, N4BP1, N4BP2, NAA10, NAA30, NAA35, NAA50, NACA, NACC1, NAMPT, NANP, NAP1L1, NAP1L4, NASP, NAT10, NBN, NBR1, NCAPG, NCAPH, NCK1, NCOA2, NCOA3, NCOA6, NCOR1, NCOR2, NDC80, NEDD1, NEDD8, NEK9, NELFA, NELFCD, NELFE, NES, NFAT5, NFIA, NFIC, NFIL3, NFKB1, NFKB2, NFKBIE, NHLRC2, NHSL3, NIBAN2, NIPBL, NLRC4, NME2, NMT1, NOB1, NOL10, NOL11, NOL6, NOL8, NOLC1, NONO, NOP2, NOP56, NOP58, NOSIP, NPAT, NPEPPS, NPLOC4, NPM1, NR3C1, NRBF2, NSF, NSFL1C, NSRP1, NSUN2, NT5C2, NUCKS1, NUCLEOLIN, NUDC, NUDCD1, NUDCD3, NUDT21, NUDT5, NUF2, NUFIP2, NUMA1, NUMB, NUMBL, NUP107, NUP133, NUP153, NUP160, NUP214, NUP37, NUP50, NUP54, NUP62, NUP88, NUP98, NWD1, NXF1, OAS3, OAT, OGA, OGFR, OGT, OLA1, ORC2, OSBPL11, OSBPL8, OXSR1, PA2G4, PABPC1, PABPC4, PABPN1, PAGE2, PAICS, PAIP1, PAK2, PALD1, PALLD, PALM2AKAP2, PAPOLA, PAPOLB, PAPSS1, PARD3, PARD3B, PARG, PARP1, PARP12, PARP4, PASK, PATJ, PATL1, PBK, PC, PCBP1, PCBP2, PCCA, PCCB, PCF11, PCID2, PCK2, PCM1, PCMT1, PCNA, PCNP, PDAP1, PDCD4, PDCD5, PDCD6IP, PDCL, PDIA3, PDIA6, PDLIM4, PDLIM5, PDLIM7, PDS5A, PDS5B, PEA15, PELO, PES1, PEX5, PFAS, PFDN2, PFDN5, PFDN6, PFKFB2, PFKL, PFKM, PFKP, PFN2, PGAM1, PGRMC2, PHACTR4, PHAX, PHB1, PHF3, PHGDH, PHKA1, PHLDB1, PHLDB2, PIAS1, PIAS4, PICALM, PIH1D1, PIK3AP1, PIP4K2C, PKD1, PKM, PKN2, PLA2G4A, PLAA, PLEC, PLEKHA1, PLEKHA5, PLEKHH3, PLIN3, PLPBP, PLRG1, PLS1, PLS3, PML, PMS1, PMS2, PNISR, PNN, POGK, POGZ, POLA1, POLD1, POLD3, POLDIP3, POLH, POLR2A, POLR2B, PPHLN1, PPIA, PPID, PPIL2, PPIL4, PPIP5K1, PPM1G, PPME1, PPP1CA, PPP1CB, PPP1R10, PPP1R12A, PPP1R13L, PPP1R18, PPP1R9B, PPP2R2A, PPP2R5D, PPP4R1, PPP4R3A, PPP4R3B, PPP6R1, PPP6R2, PPP6R3, PPWD1, PRCC, PRDX1, PRDX2, PRDX3, PRDX6, PRKAA1, PRKDC, PRMT1, PRMT7, PRPF18, PRPF3, PRPF31, PRPF4, PRPF40A, PRPF8, PRPSAP2, PRRC1, PRRC2A, PRRC2C, PRUNE1, PSMA4, PSMC3, PSMC5, PSMD1, PSMD12, PSMD14, PSMD2, PSMD3, PSMD4, PSMD8, PSME2, PSME3, PSME3IP1, PSPC1, PTBP1, PTK2, PTPN11, PTPN12, PTPN2, PTPN23, PUF60, PUM1, PUS7, PXN, PYCR1, PYGB, PYGL, QRICH1, QSER1, R3HCC1L, RAB11FIP1, RAB11FIP5, RAB3GAP1, RAB3GAP2, RABL6, RACK1, RAD18, RAD21, RAD50, RAD54L2, RAI14, RAN, RANBP1, RANBP2, RANBP3, RANGAP1, RAPH1, RARG, RARS1, RASSF8, RAVER1, RB1, RBBP7, RBBP8, RBL1, RBM10, RBM11, RBM12, RBM17, RBM22, RBM25, RBM26, RBM27, RBM33, RBM39, RBM5, RBM6, RBMX, RCC2, RDX, RECQL, RECQL4, RELA, REPS1, RFC1, RFC4, RFC5, RFPL4A, RGPD5, RIC8A, RIF1, RIN1, RIPK1, RIPK2, RMI1, RNF113A, RNF168, RNF213, RNF216, RNMT, RNPS1, ROCK1, ROCK2, ROR1, RPA1, RPAP3, RPL10, RPL11, RPL13, RPL13A, RPL14, RPL15, RPL17, RPL18, RPL18A, RPL19, RPL21, RPL22, RPL23, RPL24, RPL27, RPL27A, RPL28, RPL29, RPL3, RPL35, RPL36AL, RPL4, RPL5, RPL6, RPL7A, RPL8, RPL9, RPLP2, RPN1, RPN2, RPP30, RPRD2, RPS11, RPS13, RPS14, RPS15A, RPS16, RPS2, RPS23, RPS24, RPS26, RPS28, RPS3, RPS3A, RPS4X, RPS6, RPS6KA1, RPS7, RPS8, RPS9, RPUSD2, RRBP1, RREB1, RRP12, RSBN1L, RSL1D1, RSRC2, RTCB, RTF1, RTF2, RTN4, RUVBL1, S100A10, S100A11, S100A7, S100A8, S100A9, S100PBP, SACK1G, SAFB, SAMD9, SAMD9L, SAMHD1, SAP130, SAP30BP, SART1, SART3, SBNO1, SCAF1, SCAF11, SCAF4, SCFD1, SCML2, SCN4A, SCYL1, SCYL2, SDE2, SEC16A, SEC24B, SEC61A1, SENP6, SERBP1, SET, SETX, SF1, SF3A1, SF3A3, SF3B1, SF3B2, SF3B3, SFPQ, SH3BP5L, SH3GL1, SH3KBP1, SH3PXD2B, SHC1, SHCBP1L, SHTN1, SIMC1, SIN3A, SIN3B, SIPA1, SIPA1L1, SIX4, SKA3, SLAIN2, SLC12A4, SLC16A1, SLC1A5, SLC22A11, SLC25A1, SLC25A10, SLC25A13, SLC25A3, SLC25A5, SLC25A6, SLC30A1, SLC3A2, SLC4A1AP, SLC4A7, SLF2, SLITRK4, SLK, SLTM, SLU7, SLX4, SLX4IP, SLX9, SMAP1, SMAP2, SMARCA2, SMARCA5, SMARCAD1, SMARCE1, SMC2, SMC4, SMCHD1, SMCR8, SMG7, SMG9, SMNDC1, SMTN, SNAP29, SND1, SNRNP200, SNRPA1, SNRPD1, SNRPD3, SNW1, SNX1, SNX2, SNX5, SNX6, SNX9, SON, SOX9, SP100, SPAG1, SPAG5, SPAG7, SPART, SPDL1, SPECC1L, SPEN, SPTBN1, SRBD1, SREK1, SRFBP1, SRGAP2, SRP14, SRP68, SRP72, SRRM2, SRSF1, SRSF10, SRSF11, SRSF2, SRSF3, SRSF5, SRSF6, SRSF7, SSB, SSH3, SSR4, ST13, STAG2, STAM, STAM2, STAMBP, STARD13, STARD9, STAT1, STAT2, STAT3, STAU1, STAU2, STIP1, STK38, STK40, STMN1, STRAP, STRN, STX10, SUB1, SUGP1, SUGP2, SUGT1, SUMO1, SURF6, SVIL, SWAP70, SYMPK, SYNCRIP, SYNE2, SYNJ2, SYNPO, SYNRG, SZRD1, SZT2, TAB2, TAB3, TACC3, TAF1, TAF6, TAF7, TAF9, TAGLN, TAGLN2, TANC1, TANGO6, TANK, TARDBP, TARS1, TASOR, TASOR2, TAX1BP1, TBC1D1, TBC1D15, TBC1D2B, TBC1D8, TBCB, TBCE, TBK1, TBKBP1, TCERG1, TCF12, TCF20, TCHP, TCOF1, TCP1, TDP2, TEAD4, TEX10, TFCP2, TFDP1, TFE3, TFIP11, THOC2, THRAP3, TIPRL, TJP1, TK1, TKT, TLK2, TLN1, TMEM33, TMOD3, TMPO, TMSB10, TMSB4X, TNIP1, TNS3, TOMM34, TOX4, TP53BP1, TPD52, TPD52L2, TPM3, TPR, TPX2, TRAF3IP2, TRAPPC9, TRIM25, TRIM28, TRIM33, TRIM56, TRIML2, TRIO, TRIP10, TRIP13, TRIP6, TRMT5, TSC1, TSN, TTC1, TTC27, TTC28, TTC4, TTC9C, TTF2, TTI1, TTK, TTN, TUBA1B, TUBA1C, TUBA3E, TUBB, TUBB2B, TUBB3, TUBB4B, TUBB6, TUBB8, TUBD1, TUBG1, TUFM, TWF1, TWF2, TXLNA, TXN, TXNDC12, TXNDC5, TXNDC9, TXNL1, TXNRD1, U2AF1, U2AF2, U2SURP, UAP1L1, UBA1, UBA3, UBAP1, UBAP2, UBAP2L, UBC, UBE2D3, UBE2L6, UBE2M, UBE2O, UBFD1, UBP1, UBR1, UBR2, UBR4, UBR5, UBXN7, UFD1, UGDH, UIMC1, UNC13D, UNC45A, UQCRC1, UQCRC2, USO1, USP10, USP14, USP15, USP24, USP28, USP32, USP34, USP36, USP47, USP5, USP53, USP7, USP9X, UTRN, VARS1, VASP, VBP1, VCL, VCP, VCPIP1, VDAC2, VDAC3, VIM, VPS13C, VPS33B, VRK2, WAPL, WARS1, WASF2, WASHC2C, WBP11, WBP4, WDHD1, WDR33, WDR36, WDR43, WDR70, WIPI1, WIPI2, WNK1, WRNIP1, WWOX, XAB2, XIAP, XIRP1, XPO1, XRCC6, XRN1, XRN2, YAP1, YARS1, YBX1, YEATS2, YJU2, YKT6, YLPM1, YTHDC2, YTHDF1, YTHDF2, YWHAB, YWHAZ, ZBTB10, ZBTB21, ZBTB33, ZBTB35, ZBTB9, ZC2HC1A, ZC3H11A, ZC3H14, ZC3H15, ZC3H18, ZC3H4, ZC3H7A, ZC3HAV1, ZCCHC8, ZFR, ZGRF1, ZHX3, ZMYM1, ZMYM2, ZMYM4, ZNF148, ZNF185, ZNF207, ZNF280C, ZNF281, ZNF318, ZNF384, ZNF451, ZNF507, ZNF516, ZNF532, ZNF608, ZNF609, ZNF638, ZRANB2, ZYX

Column: mmc5.xlsx-RFWD2-PreyGene
Caption: Supplemental Table S5
Genes (1572): AAK1, AARS1, AASDH, ABCF1, ABCF2, ABCF3, ABHD14B, ABLIM1, ACACA, ACACB, ACIN1, ACOT1, ACTA1, ACTN1, ACTN4, ACTR2, ADAR, ADD3, ADNP, ADSL, AFG2A, AFG3L2, AFTPH, AGFG1, AGGF1, AGPS, AHCTF1, AHCYL1, AHDC1, AHNAK, AHNAK2, AHSA1, AIMP2, AIP, AKAP12, ALDH18A1, ALDH1B1, ALMS1, ALYREF, ANAPC1, ANAPC4, ANKHD1, ANKRD17, ANKRD24, ANKRD28, ANKRD40, ANKS1A, ANLN, ANP32E, ANXA1, ANXA2, AP3B1, AP3D1, APBB1, APBB2, API5, ARAF, ARCN1, ARF3, ARFGAP1, ARFGAP2, ARFGAP3, ARFGEF3, ARG1, ARGLU1, ARHGAP1, ARHGAP21, ARHGAP29, ARHGAP35, ARHGEF10, ARHGEF2, ARHGEF40, ARID1A, ARID1B, ARL6IP4, ARL6IP5, ARNT, ARPIN, ASAP1, ASCC3, ASNS, ASPSCR1, ATF3, ATG2B, ATG3, ATN1, ATP1A1, ATP2A2, ATP5F1A, ATP6V1A, ATXN2, ATXN2L, BAG2, BAG3, BAZ1A, BAZ1B, BBX, BCAS3, BCCIP, BCL2L2, BCL9, BCL9L, BCLAF1, BICD2, BIRC6, BLM, BMS1, BOD1L1, BOLA2, BPTF, BRAP, BRCA1, BRCA2, BRD4, BRINP1, BRIP1, BSN, BTAF1, BTF3, BUB1B, C1orf35, C2CD4C, CACTIN, CACUL1, CACYBP, CAD, CALD1, CALM2, CAMK2G, CAMK4, CAMSAP1, CAMSAP2, CAND1, CAP1, CAPN1, CAPN15, CAPZA1, CAPZB, CAST, CBL, CBX3, CCAR2, CCDC174, CCDC25, CCDC43, CCDC50, CCDC6, CCDC85C, CCDC88A, CCN1, CCNB1, CCNK, CCNT1, CCT2, CCT3, CCT4, CCT5, CCT6A, CCT8, CD2AP, CDA, CDC16, CDC23, CDC27, CDC37, CDC5L, CDCA5, CDK1, CDK11B, CDK12, CDK2, CDK4, CDK6, CDK7, CDR2L, CDV3, CEMIP2, CENPF, CEP131, CEP170, CEP192, CEP290, CEP43, CEP44, CEP72, CEP78, CEP97, CFDP1, CFL1, CHAMP1, CHD4, CHD6, CHD7, CHD8, CHERP, CHML, CHMP2B, CHMP4B, CHMP5, CHMP7, CHORDC1, CHTF18, CIAPIN1, CIC, CIP2A, CIT, CKAP5, CLASP1, CLASRP, CLIC1, CLINT1, CLMN, CLTC, CLTCL1, CLUH, CMTR1, CNN2, CNN3, CNOT1, CNOT12, COIL, COL12A1, COL20A1, COMMD8, COP1, COPA, COPB1, COPB2, COPG1, COPG2, COPZ1, CORO1B, CORO1C, CPNE3, CPNE7, CPSF2, CPSF3, CPSF6, CPSF7, CRK, CRKL, CRNKL1, CRYBG3, CSDE1, CSE1L, CSRP1, CSRP2, CSTB, CSTF2, CSTF2T, CTNNA1, CTPS1, CTSB, CTTN, CUEDC2, CUL4A, CUX1, CWC15, CWC22, CWC27, CWF19L1, CWF19L2, CYFIP1, CYLD, DARS1, DAXX, DBN1, DBNL, DCAF1, DCAF13, DCD, DCP1A, DCP1B, DCTN1, DCTN2, DCTN4, DDHD1, DDX1, DDX10, DDX17, DDX18, DDX19A, DDX20, DDX21, DDX39A, DDX39B, DDX3X, DDX42, DDX47, DDX5, DDX6, DFFA, DHRS2, DHX15, DHX16, DHX29, DHX36, DHX38, DHX8, DHX9, DIAPH3, DICER1, DIDO1, DIS3, DLG5, DLGAP5, DMD, DNAAF2, DNAJA1, DNAJB1, DNAJC13, DNAJC7, DNAJC8, DNM1L, DNMBP, DNTTIP2, DOCK7, DOK1, DPYSL2, DPYSL3, DPYSL4, DRG2, DSC1, DSG1, DSP, DST, DSTN, DTX3L, DUS2, DUSP3, DUT, DVL1, DVL2, DVL3, DYNC1H1, DYNC1I2, DYNC1LI1, DYNC1LI2, DYNLL1, E2F6, ECD, ECPAS, EDC4, EEF1A1, EEF1A2, EEF1D, EEF1G, EEF2, EFHD2, EFTUD2, EHBP1, EHBP1L1, EHD1, EHD4, EIF2A, EIF2AK4, EIF2B2, EIF2B3, EIF2B4, EIF2S1, EIF3A, EIF3B, EIF3C, EIF3D, EIF3F, EIF3G, EIF4A1, EIF4A3, EIF4B, EIF4ENIF1, EIF4G2, EIF4G3, EIF4H, EIF5, EIF5A, EIF5B, ELAC2, ELF2, ELOA, ELOC, ELP2, ELP4, ELP6, EMD, EMSY, ENAH, ENO1, ENTR1, EP400, EPB41, EPG5, EPHA2, EPPK1, EPRS1, EPS15, EPS15L1, EPS8L2, ERBIN, ERC1, ERC2, ERCC4, ERCC6L, ERH, ESF1, ESYT1, ETF1, ETS1, ETV4, ETV5, EXOC4, EXOC5, EXOSC10, EXOSC9, EYA3, EZR, FAM107B, FAM111B, FAM114A1, FAM114A2, FAM120A, FAM120B, FAM135A, FAM193A, FAM50A, FAM91A1, FARSA, FARSB, FASN, FASTKD2, FASTKD3, FAU, FBL, FBXL16, FBXO30, FEN1, FERMT2, FHL1, FHOD1, FIP1L1, FKBP4, FLII, FLNA, FLNB, FLNC, FMNL1, FN3KRP, FNBP4, FOSL1, FOXK1, FOXM1, FRG1, FRYL, FSCN1, FSIP2, FUBP1, FUBP3, FUS, FXR1, G3BP1, G6PD, GABPA, GAK, GANAB, GAPDH, GAPVD1, GART, GATAD2B, GBF1, GCC2, GCHFR, GCN1, GEMIN4, GEMIN5, GGA1, GGA3, GIGYF1, GIGYF2, GIPC1, GLI2, GLMN, GLOD4, GLRX, GLS, GMPS, GNB2, GNL2, GOLGA2, GPATCH1, GPATCH11, GPATCH8, GPKOW, GPN1, GSDME, GSE1, GSPT1, GSR, GTF2A1, GTF2E1, GTF2E2, GTF2F2, GTF3C1, GTF3C4, GTF3C5, GYG1, H1-0, H1-10, H1-2, H1-4, H2AC18, H2BC18, H3-4, H4C1, HADHB, HAT1, HAUS6, HBS1L, HCFC1, HDAC1, HDAC2, HDGF, HDGFL2, HDLBP, HEATR5A, HELZ, HEXIM1, HGS, HINT1, HIVEP1, HLCS, HLTF, HMGA1, HMGB1, HMMR, HNRNPA0, HNRNPA1, HNRNPA2B1, HNRNPA3, HNRNPCL1, HNRNPD, HNRNPDL, HNRNPF, HNRNPH3, HNRNPK, HNRNPL, HNRNPM, HNRNPR, HNRNPU, HNRNPUL1, HP1BP3, HS1BP3, HSF1, HSP90AA1, HSP90AB1, HSPA1A, HSPA4, HSPA5, HSPA6, HSPA8, HSPB1, HSPD1, HSPH1, HTATSF1, HUWE1, IARS1, IARS2, IBTK, IDH1, IFFO2, IFI16, IFIT1B, IFIT5, IFT74, IGBP1, IGF2BP2, IK, IL18, ILF3, ILK, ILKAP, INF2, INPP5F, INTS12, INTS13, INTS4, INTS9, IPMK, IPO11, IPO7, IPO8, IPO9, IQGAP1, IRAK1, IRF2BPL, IRS1, IST1, ISY1, ITPRID2, ITSN2, JMJD1C, JPT1, JUN, JUNB, JUND, JUP, KANK2, KATNAL1, KDM3A, KDM3B, KEAP1, KHSRP, KIAA1143, KIAA1217, KIAA1671, KIDINS220, KIF11, KIF13B, KIF15, KIF18A, KIF20A, KIF20B, KIF22, KIF23, KIF2A, KIF2C, KIF4A, KIF5B, KIN, KLC1, KLC2, KLHL3, KMT2A, KMT2D, KNL1, KNSTRN, KNTC1, KPLCE, KPNA1, KPNA2, KPNA3, KPNA4, KPNB1, KPRP, KRI1, KRT18, KTN1, LANCL2, LARP1, LARP4, LARS1, LAS1L, LASP1, LBR, LCP1, LDHA, LDHB, LENG8, LGALS1, LIG1, LIG3, LIMA1, LIMCH1, LIMD1, LIN54, LLGL1, LMNA, LPIN1, LPIN2, LPIN3, LPP, LRRC40, LRRC59, LRRC7, LRRIQ1, LRTM3, LSG1, LSM14B, LTN1, LUC7L2, LUC7L3, LUZP1, LYPLA2, LZIC, LZTS2, MACF1, MACROH2A1, MAD1L1, MADD, MAGEA4, MAGED2, MAGI2, MAGI3, MAP1A, MAP1B, MAP2K3, MAP3K20, MAP4, MAP4K4, MAP4K5, MAP7D1, MAP7D3, MAPRE1, MAPRE2, MAPT, MASTL, MATR3, MB21D2, MCCC1, MCCC2, MCM3, MCM3AP, MCM4, MCM5, MCM6, MCM7, MDC1, MED1, MEF2D, MEPCE, METTL14, METTL3, MFAP1, MGA, MIA2, MICAL3, MICALL1, MIDEAS, MISP, MKI67, MLH1, MLLT11, MMS19, MNAT1, MOCS2, MOV10L1, MPDZ, MPRIP, MRE11, MRTFB, MSH2, MSH6, MSN, MSRB3, MSTO1, MTA2, MTCH1, MTHFD1, MTHFD1L, MTMR6, MTR, MTUS1, MUC16, MVP, MYCBP2, MYH14, MYH9, MYO15B, MYO18A, MYO1A, MYO1B, MYO1C, MYO5C, MYO6, MYO9A, MYO9B, N4BP1, N4BP2, NAA10, NAA30, NAA35, NAA50, NACA, NACC1, NAMPT, NANP, NAP1L1, NAP1L4, NASP, NAT10, NBN, NBR1, NCAPG, NCAPH, NCK1, NCOA2, NCOA3, NCOA6, NCOR1, NCOR2, NDC80, NEDD1, NEDD8, NEK9, NELFA, NELFCD, NELFE, NES, NFAT5, NFIA, NFIC, NFIL3, NFKB1, NFKB2, NFKBIE, NHLRC2, NHSL3, NIBAN2, NIPBL, NLRC4, NME2, NMT1, NOB1, NOL10, NOL11, NOL6, NOL8, NOLC1, NONO, NOP2, NOP56, NOP58, NOSIP, NPAT, NPEPPS, NPLOC4, NPM1, NR3C1, NRBF2, NSF, NSFL1C, NSRP1, NSUN2, NT5C2, NUCKS1, NUCLEOLIN, NUDC, NUDCD1, NUDCD3, NUDT21, NUDT5, NUF2, NUFIP2, NUMA1, NUMB, NUMBL, NUP107, NUP133, NUP153, NUP160, NUP214, NUP37, NUP50, NUP54, NUP62, NUP88, NUP98, NWD1, NXF1, OAS3, OAT, OGA, OGFR, OGT, OLA1, ORC2, OSBPL11, OSBPL8, OXSR1, PA2G4, PABPC1, PABPC4, PABPN1, PAGE2, PAICS, PAIP1, PAK2, PALD1, PALLD, PALM2AKAP2, PAPOLA, PAPOLB, PAPSS1, PARD3, PARD3B, PARG, PARP1, PARP12, PARP4, PASK, PATJ, PATL1, PBK, PC, PCBP1, PCBP2, PCCA, PCCB, PCF11, PCID2, PCK2, PCM1, PCMT1, PCNA, PCNP, PDAP1, PDCD4, PDCD5, PDCD6IP, PDCL, PDIA3, PDIA6, PDLIM4, PDLIM5, PDLIM7, PDS5A, PDS5B, PEA15, PELO, PES1, PEX5, PFAS, PFDN2, PFDN5, PFDN6, PFKFB2, PFKL, PFKM, PFKP, PFN2, PGAM1, PGRMC2, PHACTR4, PHAX, PHB1, PHF3, PHGDH, PHKA1, PHLDB1, PHLDB2, PIAS1, PIAS4, PICALM, PIH1D1, PIK3AP1, PIP4K2C, PKD1, PKM, PKN2, PLA2G4A, PLAA, PLEC, PLEKHA1, PLEKHA5, PLEKHH3, PLIN3, PLPBP, PLRG1, PLS1, PLS3, PML, PMS1, PMS2, PNISR, PNN, POGK, POGZ, POLA1, POLD1, POLD3, POLDIP3, POLH, POLR2A, POLR2B, PPHLN1, PPIA, PPID, PPIL2, PPIL4, PPIP5K1, PPM1G, PPME1, PPP1CA, PPP1CB, PPP1R10, PPP1R12A, PPP1R13L, PPP1R18, PPP1R9B, PPP2R2A, PPP2R5D, PPP4R1, PPP4R3A, PPP4R3B, PPP6R1, PPP6R2, PPP6R3, PPWD1, PRCC, PRDX1, PRDX2, PRDX3, PRDX6, PRKAA1, PRKDC, PRMT1, PRMT7, PRPF18, PRPF3, PRPF31, PRPF4, PRPF40A, PRPF8, PRPSAP2, PRRC1, PRRC2A, PRRC2C, PRUNE1, PSMA4, PSMC3, PSMC5, PSMD1, PSMD12, PSMD14, PSMD2, PSMD3, PSMD4, PSMD8, PSME2, PSME3, PSME3IP1, PSPC1, PTBP1, PTK2, PTPN11, PTPN12, PTPN2, PTPN23, PUF60, PUM1, PUS7, PXN, PYCR1, PYGB, PYGL, QRICH1, QSER1, R3HCC1L, RAB11FIP1, RAB11FIP5, RAB3GAP1, RAB3GAP2, RABL6, RACK1, RAD18, RAD21, RAD50, RAD54L2, RAI14, RAN, RANBP1, RANBP2, RANBP3, RANGAP1, RAPH1, RARG, RARS1, RASSF8, RAVER1, RB1, RBBP7, RBBP8, RBL1, RBM10, RBM11, RBM12, RBM17, RBM22, RBM25, RBM26, RBM27, RBM33, RBM39, RBM5, RBM6, RBMX, RCC2, RDX, RECQL, RECQL4, RELA, REPS1, RFC1, RFC4, RFC5, RFPL4A, RGPD5, RIC8A, RIF1, RIN1, RIPK1, RIPK2, RMI1, RNF113A, RNF168, RNF213, RNF216, RNMT, RNPS1, ROCK1, ROCK2, ROR1, RPA1, RPAP3, RPL10, RPL11, RPL13, RPL13A, RPL14, RPL15, RPL17, RPL18, RPL18A, RPL19, RPL21, RPL22, RPL23, RPL24, RPL27, RPL27A, RPL28, RPL29, RPL3, RPL35, RPL36AL, RPL4, RPL5, RPL6, RPL7A, RPL8, RPL9, RPLP2, RPN1, RPN2, RPP30, RPRD2, RPS11, RPS13, RPS14, RPS15A, RPS16, RPS2, RPS23, RPS24, RPS26, RPS28, RPS3, RPS3A, RPS4X, RPS6, RPS6KA1, RPS7, RPS8, RPS9, RPUSD2, RRBP1, RREB1, RRP12, RSBN1L, RSL1D1, RSRC2, RTCB, RTF1, RTF2, RTN4, RUVBL1, S100A10, S100A11, S100A7, S100A8, S100A9, S100PBP, SACK1G, SAFB, SAMD9, SAMD9L, SAMHD1, SAP130, SAP30BP, SART1, SART3, SBNO1, SCAF1, SCAF11, SCAF4, SCFD1, SCML2, SCN4A, SCYL1, SCYL2, SDE2, SEC16A, SEC24B, SEC61A1, SENP6, SERBP1, SET, SETX, SF1, SF3A1, SF3A3, SF3B1, SF3B2, SF3B3, SFPQ, SH3BP5L, SH3GL1, SH3KBP1, SH3PXD2B, SHC1, SHCBP1L, SHTN1, SIMC1, SIN3A, SIN3B, SIPA1, SIPA1L1, SIX4, SKA3, SLAIN2, SLC12A4, SLC16A1, SLC1A5, SLC22A11, SLC25A1, SLC25A10, SLC25A13, SLC25A3, SLC25A5, SLC25A6, SLC30A1, SLC3A2, SLC4A1AP, SLC4A7, SLF2, SLITRK4, SLK, SLTM, SLU7, SLX4, SLX4IP, SLX9, SMAP1, SMAP2, SMARCA2, SMARCA5, SMARCAD1, SMARCE1, SMC2, SMC4, SMCHD1, SMCR8, SMG7, SMG9, SMNDC1, SMTN, SNAP29, SND1, SNRNP200, SNRPA1, SNRPD1, SNRPD3, SNW1, SNX1, SNX2, SNX5, SNX6, SNX9, SON, SOX9, SP100, SPAG1, SPAG5, SPAG7, SPART, SPDL1, SPECC1L, SPEN, SPTBN1, SRBD1, SREK1, SRFBP1, SRGAP2, SRP14, SRP68, SRP72, SRRM2, SRSF1, SRSF10, SRSF11, SRSF2, SRSF3, SRSF5, SRSF6, SRSF7, SSB, SSH3, SSR4, ST13, STAG2, STAM, STAM2, STAMBP, STARD13, STARD9, STAT1, STAT2, STAT3, STAU1, STAU2, STIP1, STK38, STK40, STMN1, STRAP, STRN, STX10, SUB1, SUGP1, SUGP2, SUGT1, SUMO1, SURF6, SVIL, SWAP70, SYMPK, SYNCRIP, SYNE2, SYNJ2, SYNPO, SYNRG, SZRD1, SZT2, TAB2, TAB3, TACC3, TAF1, TAF6, TAF7, TAF9, TAGLN, TAGLN2, TANC1, TANGO6, TANK, TARDBP, TARS1, TASOR, TASOR2, TAX1BP1, TBC1D1, TBC1D15, TBC1D2B, TBC1D8, TBCB, TBCE, TBK1, TBKBP1, TCERG1, TCF12, TCF20, TCHP, TCOF1, TCP1, TDP2, TEAD4, TEX10, TFCP2, TFDP1, TFE3, TFIP11, THOC2, THRAP3, TIPRL, TJP1, TK1, TKT, TLK2, TLN1, TMEM33, TMOD3, TMPO, TMSB10, TMSB4X, TNIP1, TNS3, TOMM34, TOX4, TP53BP1, TPD52, TPD52L2, TPM3, TPR, TPX2, TRAF3IP2, TRAPPC9, TRIM25, TRIM28, TRIM33, TRIM56, TRIML2, TRIO, TRIP10, TRIP13, TRIP6, TRMT5, TSC1, TSN, TTC1, TTC27, TTC28, TTC4, TTC9C, TTF2, TTI1, TTK, TTN, TUBA1B, TUBA1C, TUBA3E, TUBB, TUBB2B, TUBB3, TUBB4B, TUBB6, TUBB8, TUBD1, TUBG1, TUFM, TWF1, TWF2, TXLNA, TXN, TXNDC12, TXNDC5, TXNDC9, TXNL1, TXNRD1, U2AF1, U2AF2, U2SURP, UAP1L1, UBA1, UBA3, UBAP1, UBAP2, UBAP2L, UBC, UBE2D3, UBE2L6, UBE2M, UBE2O, UBFD1, UBP1, UBR1, UBR2, UBR4, UBR5, UBXN7, UFD1, UGDH, UIMC1, UNC13D, UNC45A, UQCRC1, UQCRC2, USO1, USP10, USP14, USP15, USP24, USP28, USP32, USP34, USP36, USP47, USP5, USP53, USP7, USP9X, UTRN, VARS1, VASP, VBP1, VCL, VCP, VCPIP1, VDAC2, VDAC3, VIM, VPS13C, VPS33B, VRK2, WAPL, WARS1, WASF2, WASHC2C, WBP11, WBP4, WDHD1, WDR33, WDR36, WDR43, WDR70, WIPI1, WIPI2, WNK1, WRNIP1, WWOX, XAB2, XIAP, XIRP1, XPO1, XRCC6, XRN1, XRN2, YAP1, YARS1, YBX1, YEATS2, YJU2, YKT6, YLPM1, YTHDC2, YTHDF1, YTHDF2, YWHAB, YWHAZ, ZBTB10, ZBTB21, ZBTB33, ZBTB35, ZBTB9, ZC2HC1A, ZC3H11A, ZC3H14, ZC3H15, ZC3H18, ZC3H4, ZC3H7A, ZC3HAV1, ZCCHC8, ZFR, ZGRF1, ZHX3, ZMYM1, ZMYM2, ZMYM4, ZNF148, ZNF185, ZNF207, ZNF280C, ZNF281, ZNF318, ZNF384, ZNF451, ZNF507, ZNF516, ZNF532, ZNF608, ZNF609, ZNF638, ZRANB2, ZYX
